Source: Rummagene, which extracts columns of genes from supplementary tables. Genes are given as human symbols even where the study used another organism, and not in the table's order.

Genes (15): SERP2 ELP2 GOLIM4 RSRP1 ZNF311 S100A12 LRP11 ARRDC4 ZNF212 SP9 OLIG2 NDUFA5 RECK CHAF1A FILIP1L
Column: ECE3-12-e8866-s003.docx-0-Gene_ID
Caption: 16 orthologous genes were identified to be under positive selection (ω > 1, Table **S2**)  Table S2  Click here for additional data file

Paper: PMC9019142
